Paper: PMC12569204
Source: Rummagene, which extracts columns of genes from supplementary tables. Genes are given as human symbols even where the study used another organism, and not in the table's order.

Column: 41467_2025_64932_MOESM1_ESM.pdf-73-Gene
Genes (9): ACTB MAGEL2 MKRN3 NANOG NDN POU5F1 SNRPN SOX2 UBE3A
